Gene lists read by software from the paper's tables and supplementary files (Rummagene). Names were converted to human gene symbols, whatever the organism studied; row order is not kept.

Genes (1508): ITGB2, CD27, BNIP3L, HLA-DOB, RNF11, PEBP1, EVI2A, TNFSF10, ATF4, STAT1, SARAF, AKIRIN2, MIS18BP1, CALM2, SPG21, SHISA5, BRK1, RBP7, CAPZA2, PRKAR1B, CLEC2D, PLEKHO1, TIMP1, SIGIRR, DAPP1, GZMA, LYAR, RTN3, NDUFAF3, NUP214, ACAP1, RPL9, SELL, HDDC2, COX6B1, RAP2B, KCTD12, RIPOR2, VAPA, CD22, BTN3A2, NOSIP, MGAT4A, SMAP2, INSIG1, CD36, FNIP1, BCL2L1, HMGB1, CTNNB1, ACRBP, SNX3, FUT8, RPS11, IL2RB, RPL30, MAPKAPK3, CEBPD, CDC42EP3, H2BC8, IFITM1, NR4A2, SPCS2, SRSF2, HLA-DPA1, GAS2L1, MAP3K7CL, H2AC6, RPL23, TMSB4X, RAB13, RHOB, FXYD5, MYL9, BID, OSBPL8, LILRB1, HBG2, ATM, POLR3GL, MIDN, HLA-A, EMP3, RPS19BP1, UBL4A, SPN, PYCR2, SLC25A6, SERP1, RNPS1, PDCD10, CPVL, LRRC25, HLA-DMA, FAH, TSTD1, CLEC4E, ERP29, HMGN3, PCMT1, NDUFS5, MARCHF6, MPIG6B, PIP4K2A, TMEM123, ITGB1, CD4, ANXA6, PPDPF, CA2, CLIC3, CD8A, POU2F2, NDUFS7, SYMPK, RABAC1, MICOS10, RGS6, RPL15, CD226, ABRACL, XRN2, DUSP6, BCL11B, CSF1R, PTPRE, TSC22D4, BRI3, ARL4C, SLC50A1, HLA-DQB1, ARMC8, RPL36, GLIPR1, DBI, NEDD8, ATP6V0D1, HPSE, IL17RA, THRAP3, PSTPIP2, TUBB4B, VCAN, VASP, FERMT3, USP3, TPM1, TMBIM1, CLEC4A, SPTSSB, RPS15A, EVL, MYO1F, CNPY3, TPM3, TRIM38, H2BC11, SLC7A7, IL7R, CARD16, XCL1, SH3BGRL, RPS20, ARF6, PYCARD, ACTR2, HSPA5, GIMAP7, GCC2, NDUFB5, COX5B, GNAS, UBE2R2, CD3D, G0S2, PTP4A2, SMIM3, BROX, TUBA1C, CSF3R, RNASE6, CGRRF1, MRPL14, HCST, NSMCE1, PTPN6, CTR9, WSB1, FCER2, HSD17B11, PLAAT3, RPS7, CD3E, RPS13, COX7B, TMSB10, DYNLL1, ATP5ME, RPL27, H2BC21, CMPK1, CAPG, GSTK1, IRS2, PTPRJ, UPF3A, FOSB, CD247, UFC1, TAX1BP3, FLOT1, UQCRC1, P2RX5, KCTD20, PSME2, MTSS1, TGFBI, PPP1R14A, UCP2, RPL37, AIG1, ALDOA, RBX1, MXD1, BIRC3, LIMD2, DDIT4, SCP2, PPT1, ZBED11, DRAM2, EFHD2, HLA-C, C1orf21, STK10, DAZAP2, BAZ2A, LY86, GMFG, DUSP1, CCDC69, PCBP2, HVCN1, CD19, PRDX2, NFKBID, STX10, FCRLA, CMC1, RPL18, PPP1CB, COPS6, RAB11FIP1, DHRS4L2, SUN2, RIT1, TDP2, PCNP, EMD, CDCA7L, GADD45B, CYP1B1, FMNL1, NKG7, CAPN12, CTSD, CAMK4, COMT, PAK2, SLC2A3, PTGS1, PRKCB, GABARAP, RAC2, CCL4, HSBP1, NCR3, ARHGDIA, ZNF385A, PTTG1IP, RPS10, HACD4, FBXL5, ZNF706, CD2, RAB37, NCF2, LY96, AHNAK, MZT2A, TMEM243, VKORC1, NEXN, NFE2, MTFR1L, RPS4X, DAB2, NIBAN3, JAK1, CMIP, IFT57, TMEM140, ACTN1, CD82, ACTG1, ARID5B, VCL, KIF2A, ARPC4, SELENOW, TPST2, PABPC1, RAB5C, RPS3A, STK17B, UBE2L6, ANKRD28, SSR3, PMAIP1, TNFSF4, TCF4, CAVIN2, ADA2, C12orf75, HMOX1, MARCHF2, SPON2, SCIMP, IGSF6, ADPGK, CALD1, RCAN3, DPYSL2, RPL7A, PDIA3, GRINA, SRP14, MPG, HMGN1, SSR4, CD79B, RGS19, TXN, UBC, COX17, SELENOF, CHCHD2, RALGPS2, KLRG1, ZFAND6, RAB10, DOCK8, TMEM9B, TBC1D10C, GPX1, LILRA5, DNAJB1, NRDC, GABARAPL2, PRAM1, HOPX, TLE4, PRDM2, KLRB1, RPL34, IVNS1ABP, IER3, REEP5, SHFL, CFP, SH2D1A, JKAMP, TSC22D1, RPS4Y1, CD53, CFL1, SEC61G, SERINC3, RPS14, CSTA, IDI1, RPLP2, GADD45A, WBP2, ENTPD1, NUDT16, PILRA, VDAC1, CDC42, NAAA, RPSA, TCIRG1, CTSA, IFI30, P4HB, FCN1, PLAAT4, MYADM, RPS9, PTPN2, MAGED2, CCDC88A, C12orf76, SAMSN1, RPS21, JPT1, GNG11, LSM1, RPS28, THBS1, CAPZA1, PRELID1, CKLF, HCK, GET1, NFKBIA, NCOA4, PNISR, PRKAR2B, RORA, IQGAP1, USP47, LSM7, CASP1, TBPL1, PSMD4, SLA2, OXNAD1, BST1, PGRMC1, PNRC1, SYNGR2, EEF1A1, PSMB10, EIF3E, GNB5, TSPAN13, PDLIM7, TMEM107, SVIP, GZMH, CMAS, RGS2, MPP1, TMEM154, CREB5, GNB1, VAMP5, SPCS3, FGL2, NDUFS6, FLT3LG, ADGRE2, EIF3G, PGLS, ABI3, BEX3, SPINT2, PATL2, GSTO1, HLA-B, CLDND1, KLF10, IL32, FGR, CD93, CORO1C, ALDH2, WASF2, TNFAIP3, CTSC, UQCRQ, RHOC, CDK2AP2, PLBD1, SCPEP1, RPS27A, STOM, RPL31, CDA, CST3, HLA-DQA1, CLEC1B, ECH1, VSIR, RPL27A, RPL23A, DRAP1, CYB5R3, CXCR4, LGALSL, PF4, VPREB3, RNF149, TACC3, GFI1B, PSMB8, RAC1, ILK, LY6E, MCUR1, NDUFA13, TPD52, LTA4H, ANAPC11, RPS27, ARPC1B, RPL21, APOBEC3G, PGAM1, SH3BP2, BANF1, RPL10, METTL9, PLEK, OGFRL1, ATP5MJ, LYPLAL1, NRGN, YBX1, RPL12, PTPRC, CAPN1, ATP5MK, MYL6, PIM2, SMIM5, EMC4, IFNGR1, CD320, MTDH, GUK1, SHOC2, S100A11, SLC11A1, TAP1, PPP1R12A, EAF2, ZCCHC17, PRDX3, PIP4P2, TSPO, RPL4, MICU1, VMA21, S100B, ITM2B, KLF2, TREM1, TLE5, PAK1, TMEM156, CCL5, SEC62, CERS2, SLC40A1, PDIA6, EEF2, CALR, OAS1, PTPN18, LILRB3, COTL1, XPNPEP1, TUBB1, NUCB1, MKRN1, RUNX3, R3HDM4, CXCL16, NAGK, S100A9, UBXN11, SLC25A3, POLR2L, MAFB, AOAH, LAPTM4A, RPL13, PIK3AP1, CD8B, STMP1, YWHAZ, WIPF1, IER2, PDAP1, H3C10, SERPINA1, SLC31A2, MPEG1, SKAP2, CD68, EZR, ARPC3, GUCY1B1, APOBEC3C, LAMTOR1, LRPAP1, PRDX5, CYTH4, CIRBP, RALY, ZNHIT1, GAPDH, MS4A1, RHOF, TMED9, HK1, PTGDR, LUC7L2, CYRIA, LST1, WDR1, BLVRA, PSME1, COX5A, SPIB, FCRL1, PPP1R15A, CD86, EIF3M, RDH11, CTDSP1, AKAP19, CD9, RTN4, CCDC107, TKT, MBD2, EML4, XBP1, CAPZB, BAX, PTPN4, CD300A, MCRIP1, TIMM13, CNIH4, NDUFS8, ARPC2, RAB11A, IL1B, HLA-DRA, GPR65, ENSA, GCA, GNG5, CLEC7A, ENKUR, NAA38, IL2RG, VDAC3, PPIB, SPOCK2, LGALS1, HBA2, HNMT, ITGB3, ENY2, RPL32, TRMT1, MAP3K2, CPNE1, ICAM2, CD164, YBX3, THEMIS2, SH3BGRL2, KLRC1, PNP, LGALS12, HSP90AB1, PLSCR1, TLK1, OAZ2, UBE2L3, CFD, BUD31, HLA-DRB1, RALB, CLIC1, CD40, FOS, SMOX, CDC42SE1, PIK3IP1, YPEL5, TXK, SMIM14, FTL, AREG, HBB, HLA-DRB5, SYTL3, PKIG, TMEM50A, S100A4, TXNIP, GTF3C6, REL, BLOC1S2, NFKBIZ, CALM3, VIM, CST7, LYZ, CLEC2B, OST4, CD55, SNAP23, MLH3, LEPROT, BTK, STX7, TOMM7, ARL4A, ARMCX3, PCSK7, ADGRG1, C1orf162, ATP2B1, OSTF1, MYLK, DBNL, CCR7, CORO1B, SH3YL1, FCGRT, PSMD8, ST13, NUTF2, SH3BGRL3, STMN3, CDKN1A, PFN1, HSH2D, ALOX5AP, ISG15, AIF1, RPS25, RASGRP2, TMEM205, MTPN, LILRA2, LSP1, ORAI2, OTUD1, GRAP2, PICALM, HLA-DPB1, ELOVL5, PPP1CA, P2RX1, DPYD, CIAO2A, LAT2, TLN1, BST2, TMEM176B, LAMTOR4, ALOX12, RSL1D1, MAX, ATP6V0E1, MAP2K3, FUS, MAL, PRKCH, RUFY1, GNS, GABARAPL1, VPS28, TAPBP, FCGR1A, ELOB, CDKN2D, CD33, HLA-E, PPM1K, RXRA, ATG3, HINT1, SRSF7, MARCHF1, PTCRA, HIF1A, STAT4, DERA, CTTN, CCND3, GSTP1, FPR1, CCDC85B, AKR1A1, MSRB1, PFDN5, RPL22L1, ACTB, ZEB2, C5AR1, PPBP, DCTN3, ZFP36L1, RILPL2, ARHGDIB, EIF3J, TNFAIP2, GLUL, DDX21, MEGF9, CUX1, RNF167, SEC61B, RPL22, CRTAP, RHEB, CALM1, PRSS23, TTC38, ARF4, AHCTF1, BUB3, PARK7, NDUFC2, ATP5F1E, PHACTR1, ATF7IP2, JAM3, CRBN, ARF1, SECISBP2, IFITM3, QRSL1, ADISSP, HNRNPD, TAF1D, PPP2R5C, TALDO1, RSRP1, TBCB, C9orf72, BCL2A1, HDGF, GLIPR2, PDE4B, TXNDC17, CLDN5, JCHAIN, DENND10, YWHAH, H2AJ, NINJ1, CD160, ABTB1, SNCA, LCN2, NOP10, STXBP2, FGFBP2, ZFP36, TMEM91, NCF1, SEPTIN7, RAB27B, PSAP, EMC3, FAU, TCF7L2, NDFIP1, RPL39, NDUFA11, RPL13A, HLA-DQA2, IFITM2, NDUFB1, VCF1, CD63, LITAF, TNFSF13B, KLRD1, C19orf38, COX8A, FCER1G, LDHA, PPP1R18, PAG1, EIF3H, CD79A, RNASET2, SGK1, BRD2, MID1IP1, SELENOM, PLA2G12A, DDX6, CTSS, PUF60, CD83, NOP53, B2M, SCN1B, WDR83OS, LMAN2, PECAM1, RPS27L, ICAM3, GAPT, HIGD1A, FCMR, PRKAR1A, FOXP1, RNF130, TIMP2, UBB, PHPT1, RPS15, HLA-DMB, RPL10A, DYNLT1, MIEN1, LASP1, SLC43A2, MS4A7, S100A6, AFF3, SMARCB1, FCRL6, LILRA1, POLE4, PDLIM1, ABCC3, KLRF1, ATP6V0B, GSAP, HIGD2A, MIF, BBLN, CD7, PGD, ZYX, JMJD1C, MBP, RNF125, CMTM5, UBE2D1, DSTN, CYRIB, UBE2I, RPL17, ARHGAP24, SFT2D1, CDIP1, MYH9, ACTR3, CD52, RGS10, DDX3X, SOD1, HERPUD1, BTG1, HNRNPA2B1, CD74, HMGB2, ANAPC16, LGALS3, RBM8A, FBL, CXCL8, AKR1C3, EIF3L, EVI2B, LGALS2, RPL8, SLIRP, TYMP, SYNE2, RPLP0, RPS6, NUCB2, YWHAE, PTPN7, GYPC, LAP3, DOK2, PSMB3, IDS, WDR74, CLTA, APMAP, TPI1, TCF25, GP1BA, HBA1, MYL12B, CTSH, MMD, RPS2, CARS1, MARCKS, MGAT1, CD44, FKBP1A, CHP1, LEF1, ATP1B3, H2AZ1, PKM, TAGAP, CIB1, OCIAD2, TREML1, RNF24, JUN, TNFRSF13C, UBAC2, SSBP2, FKBP11, CD14, CPPED1, HMOX2, TPM4, ARPC5, EIF5, ADIPOR1, PPA1, PSMB9, C6orf62, PRF1, CSK, PCGF5, LSM6, LRRFIP2, CD5, DMXL2, RPS17, PRMT2, JUNB, SAMHD1, ARF5, ARL6IP1, FLNA, RAP1B, IFI6, HSPB1, UBE2E3, POMP, STX11, BANK1, NOTCH2, YIF1B, TGOLN2, ARF3, SUB1, SRGN, RGS18, BLK, RNF213, PARVB, SERF2, GATA3, RCSD1, UQCR11, MACROH2A1, CTSW, GDI2, GZMK, CCNL1, CAPNS1, IRF8, PTGIR, FCGR3A, VPS29, LCK, RPL7, EIF4E, ASAH1, BCL11A, TBXAS1, UTRN, MATK, HSP90AA1, F13A1, ANXA1, SOCS3, ACP1, IL10RB, ASGR1, CSTB, CCL3, ATG2A, GPR183, ARMCX6, SWI5, IRF2BP2, FYB1, LTAP1, BLVRB, SELENOT, HSPA8, GNLY, ID2, TRAT1, ALOX5, WARS1, IL4R, CD37, NAP1L4, NAMPT, PAXX, LTB, EIF4E2, LMNA, RSU1, NCK2, GNAI2, TIMM8B, BSG, EIF4EBP1, KLF4, LEPROTL1, FHL1, CD69, TMEM40, CYBB, YWHAQ, INKA1, RABGAP1L, MEF2C, STRAP, SNX2, NAP1L1, SELPLG, ARHGAP18, RETN, AKAP13, NCKAP1L, SELP, BZW1, NAIP, RAB31, NDUFA2, SYPL1, ATOX1, EIF2S3, GZMB, AP2M1, ATP6AP2, ZCCHC7, LRRFIP1, LIMS1, PSMB6, CLEC12A, MED10, ATP5IF1, PARVG, RBPJ, ACAP2, ATP5MC2, CYB5R1, CAT, RPL18A, RPL36A, CAPN2, CAMTA1, ARHGAP6, IFI27L2, LBH, SKAP1, CHST12, ACTN4, GNG7, MYL12A, CLU, RPL14, WIPI1, LY6G6F, ISCA1, TUBA1B, NHERF1, AQP3, GZMM, RPL5, LDLRAP1, SUPT4H1, MTHFD2L, MCL1, CELF1, LTBP1, CYCS, RIOK3, BNIP2, FHIT, VAMP8, MNDA, TCEA1, PGK1, MGST1, CHD9, H1-2, AMD1, NELL2, AGTRAP, MOB2, CRIP1, SAMD3, SEC11A, NPM1, HTATIP2, SNRPB, LYN, CD3G, COMMD7, RAB32, SERPINB1, TUBA1A, TMBIM4, PSMA5, DMTN, FCGR2A, VAMP7, GNAQ, TGFB1, CX3CR1, SPNS1, MT2A, ZFP36L2, SRSF3, MAP3K8, ARHGAP30, IL10RA, GAS7, AKNA, SQSTM1, SERINC5, AGPAT1, RPS24, GNAI3, HSP90B1, SMCO4, ITFG1, NPC2, RPL19, CCS, DHRS7, TCL1A, RPS26, CCNG1, LCP1, TCOF1, NDUFA6, ANXA7, CRYL1, PIK3R1, PSMA4, SF3B2, MINDY1, PRR13, RPL3, SWAP70, RPS23, ITGAL, ARPC5L, CNST, VPS35, RASSF2, RPL11, GPCPD1, S100A10, SEPTIN6, H3-3A, SDCBP, GLRX, ATP6V1F, PASK, MYD88, LAMTOR2, CYBA, LDHB, IFRD1, BEX4, CYTH2, TUBA4A, TRAPPC1, RACK1, RPL35A, GRB2, SP110, POLR2G, EEF1B2, RPL24, CHMP4A, PIN1, SEC14L1, TMEM219, CANX, PBXIP1, DNAJC8, CSF2RA, GSN, ABI1, MSN, AP2S1, TAGLN2, BLOC1S1, NBEAL1, TYROBP, MEPCE, FOSL2, H4C3, PRDX1, APLP2, CTSZ, APP, NDUFB2, SPARC, RPS5, TAF7, NDUFB7, CAST, RPL6, IRF1, H2AC8, ATP2C1, RAB27A, RAB8A, EIF4G2, JAML, RHOA, RPA1, PSMB1, RAB1A, PRDX6, ARHGAP15, AP1S2, PLPP5, PRPF38B, MRPS6, RGS1, CMTM6, TMEM14C, GLA, FTH1, CD300E, RNF13, ARL6IP5, PPIA, SEPTIN11, PLAC8, RPS8, UBE2J1, GNG2, SELENOK, MYC, SH3GLB1, TNIK, CAP1, EIF5A, ADGRE5, ISG20, AQP10, OAZ1, S100A8, SFPQ, ZFAND5, UBE2F, RPS12, CD47, CARS2, PLP2, TNFRSF1B, UQCRH, HNRNPU, GPBAR1, MBD4, RPL29, JUND, CCNY, H3-3B, GRN, POLR2K, MRPL33, RPS3, SP100, PF4V1, INPP5D, PARP1, SATB1, CENPT, MYO1G, SNN, MFSD1, PYHIN1, BIN2, LAT, TADA3, IRAK3, CFLAR, ITGA2B, PYGL, VMP1, SLC75A1, KCNK6, TSC22D3, SLC38A1, TSHZ2, ARRB2, SAT1, ETFA, RPA2, ZNF106, LRRK2, EIF2AK1, ATP5MF, CCDC12, ARHGAP9, DDAH2, USP15, ATP6V1E1, CTSB, RPS6KA1, RPS29, ANO6, LAPTM5, RPS18, RHOG, ATP6V1B2, DNAJB6, FAM120A, SAT2, PLAUR, GP9, ESAM, LGALS9, LAMTOR5, SLC39A3, UPF2, TBC1D15, XCL2, RPS16, SLC25A5, ADAM28, PNN, CHMP1B, ZAP70, CYB561A3, COPS9, MBNL1, S100A12, LSM10, TCEAL9, CARD19, QKI, ITGAM, EIF4A2, NT5C3A, ANXA5, EIF4A1, DOCK2, PCBP1, OPTN, HEXB, PPM1A, NUMB, HLA-F, CD302, EIF1B, MS4A6A, TRABD2A, TMEM167A, APOBEC3A, TMED2, KLF6, GPX4, LIPA, CD24, SNX10, PACSIN2, RHOH, ITM2A, NDUFA12, TPP1, RNH1, RPL38, ANXA2, GNB2, PILRB, CD151, CD99, QPCT, LILRB2, CCPG1, PPP6R3, LYST, PTPN12, RBMS1, IFI16, CLCN3, RAB4A, MOB1A, GRK2, FRMD4B, RBM39, IFNGR2, RNF181, TCF7, FYN, CORO1A, UXS1
Column: jitc-2020-002171supp001.xlsx-S4_cell_markers-Unnamed_7

Genes (1507): NAP1L4, TMEM50A, SSR3, CAPG, ALDOA, ABI1, APOBEC3A, MTSS1, IRF8, BLOC1S1, ARL4A, PRKCB, SPON2, SKAP2, CAMTA1, JMJD1C, RCSD1, RPA1, RNF181, MIS18BP1, SOCS3, WIPF1, WARS1, HACD4, LASP1, COX5B, SNRPB, RPL6, SLC25A6, LTAP1, CMIP, PRDX3, S100A12, DYNLL1, ACTB, TXNIP, CLEC7A, CD300E, SP100, EIF3J, FAH, TSTD1, HNRNPA2B1, GSTP1, ATP6AP2, RPL18A, ADAM28, DYNLT1, SRSF2, CRTAP, LIMS1, AKR1C3, RPL7A, PIK3IP1, FYN, POU2F2, ST13, NDUFB7, USP15, CD52, CST7, CD8A, MNDA, CD47, TCF4, UBE2D1, BEX3, GRINA, RPS15A, NDUFS5, CYB561A3, CMTM5, ITGA2B, CCNY, SLIRP, SERINC3, GNG7, CNIH4, CFD, SLC2A3, ORAI2, PTGIR, CD9, MYADM, YBX1, STAT4, RBPJ, CIB1, RHEB, FTH1, PRDX5, PSMB3, RPL9, RPS3, PGLS, GATA3, DDX6, VPREB3, DHRS7, EIF3G, CENPT, NHERF1, RPS8, ARHGAP24, XCL2, RALY, NCK2, LRRC25, CTDSP1, FCGR2A, TRMT1, RHOG, PRSS23, SPIB, COPS6, CCL4, MOB1A, CXCR4, ATP5MF, QKI, FCRLA, DRAM2, RPS16, KCTD20, UXS1, OAZ2, OSBPL8, TNFAIP3, SELENOM, TPM1, JPT1, PLAAT4, MPEG1, CLCN3, TNFSF4, TMED9, SLC75A1, RALGPS2, CD37, SRSF3, PRDX6, UPF3A, SQSTM1, IL7R, EIF3L, ENTPD1, ERP29, CD74, UPF2, IL1B, UFC1, CSK, RPS15, TSPO, REEP5, JAK1, PSME1, MYO1G, C9orf72, RNF11, SCIMP, IFITM3, ARRB2, BRK1, GP1BA, AREG, PLAC8, COPS9, RPL24, MYL12A, ATP5IF1, ZNF706, TGFBI, HSPA8, HLA-DMA, CARD19, VAMP5, CASP1, NIBAN3, ADISSP, FCRL1, PPP1R18, PSME2, PARK7, TYMP, CD24, ATP6V1B2, HIF1A, DDX3X, EIF4E, RPS3A, EIF2S3, SAT1, HVCN1, PCSK7, CPPED1, SEC11A, RIPOR2, LGALSL, RBMS1, PYGL, GPR183, ATP2B1, LAT, SNCA, RPL31, COMMD7, SPOCK2, RBP7, GAPDH, P2RX1, CSF3R, GZMK, SAMD3, RPL22, BLVRB, CD86, PHPT1, MT-ND5, LY86, ZFP36, TMEM156, PPIB, PCGF5, ANKRD28, HSP90B1, GCC2, MGST1, STMN3, GLIPR1, ATP1B3, UBXN11, GP9, CYBB, FBXL5, CCR7, PBXIP1, SHISA5, PARVG, ITGAL, CYB5R1, COX6B1, RPL39, PDCD10, HOPX, ADIPOR1, FYB1, LBH, AP2M1, RPS7, PTGS1, TSC22D4, NUCB1, RDH11, SGK1, RPS14, BUB3, FCER1G, LY96, CHST12, RPL27A, ETFA, TMEM167A, CD82, PPP6R3, RPS19BP1, ANXA5, NT5C3A, PLSCR1, RASSF2, PASK, BLK, APLP2, MT-ND2, FTL, MEGF9, PARVB, SHOC2, WDR1, CD164, SRSF7, RHOA, FCER2, LY6G6F, XCL1, CHP1, MED10, PNP, TDP2, TMEM243, PTPN18, TCF7, RNF213, UBE2I, POLR2K, UBE2F, CD300A, COX7B, SNX3, TBC1D10C, TTC38, MIF, RAP2B, PLA2G12A, ISG20, PRKAR2B, IFITM1, CTTN, DCTN3, CST3, CMAS, NEXN, LSP1, TCIRG1, GADD45B, SELENOT, RPL22L1, PRELID1, RPS17, SSBP2, FHL1, MKRN1, YPEL5, HMOX2, IRF2BP2, MYH9, GSAP, FXYD5, LRPAP1, RNF24, R3HDM4, SPINT2, GNLY, CCS, H2BC11, NDUFS7, STAT1, UBL4A, DOK2, RAB11A, VSIR, CD4, DMXL2, TAGAP, EIF4EBP1, TLE5, ALOX5AP, MAPKAPK3, BRD2, VKORC1, S100B, INSIG1, TBXAS1, SNX2, STK10, ARF4, XRN2, MYLK, JAM3, PRMT2, IER3, SMAP2, IQGAP1, LAPTM5, VDAC1, PRKCH, ZFP36L1, SH3BGRL3, TACC3, GNAS, ZCCHC17, USP3, NPM1, FOXP1, EIF2AK1, ARF5, CD63, H1-2, RNF130, PRDX2, GLA, MT-CO1, CD14, BTK, PIM2, BANF1, RGS10, CD93, RPL8, GRB2, WSB1, AGTRAP, GZMH, RHOF, MYD88, HBA2, CLIC3, MXD1, PLP2, ZFAND6, TMEM176B, CCDC85B, PRPF38B, TADA3, LILRB3, ATM, RPL10A, RPL18, PPP1CB, CARS2, SELP, NFKBIZ, GZMM, ITM2A, CDCA7L, IFT57, SECISBP2, RPS21, RSL1D1, PTPRE, THEMIS2, HLA-DPA1, RSRP1, HSD17B11, ITGB2, ANAPC11, GET1, MGAT1, POLR2G, PFN1, EVI2A, HSP90AA1, PMAIP1, APMAP, LIMD2, ANXA2, NDUFA2, CD151, ZAP70, RNF13, EAF2, NAP1L1, PDAP1, CD33, EIF3H, BROX, GABARAPL1, MLH3, CD44, SCO2, P4HB, GSTK1, DUSP1, MAP2K3, CLU, EMC4, SPCS3, TLN1, TUBB4B, FCGR3A, RGS6, TSHZ2, BLOC1S2, GNB5, TNFRSF1B, CAPZA1, STX10, RGS2, CD8B, SERP1, HLA-DQA1, PSMA4, PLPP5, DNAJB1, UQCRC1, PAG1, PNN, RPL23, RPL13A, PSAP, MIEN1, H2BC21, RNASE6, NINJ1, DOCK8, VASP, PDLIM7, GPCPD1, HCK, ASGR1, ZEB2, SLA2, S100A10, TAP1, DRAP1, GRK2, VAMP7, NCR3, DERA, TOMM7, ITGB3, SELENOK, ATOX1, NPC2, ATP5F1E, VAPA, MICU1, RAB1A, SSR4, ACP1, RPS4Y1, RACK1, HLA-DRA, TMBIM1, HLA-DQB1, RPL37, CDKN2D, NFKBID, PKIG, CD55, LITAF, C1orf21, GTF3C6, RPLP2, CAPZA2, CCDC12, TMEM9B, RAB32, LY6E, WIPI1, ATP2C1, NDUFA12, YWHAQ, SERPINB1, TPI1, CD247, H2AJ, PPP1R15A, F13A1, CAPZB, CD19, RSU1, FGFBP2, PYCR2, S100A8, NAGK, OCIAD2, MAFB, RPL21, SYPL1, UBE2L3, RABAC1, CXCL16, TPP1, QRSL1, RPS27, PLAAT3, RAB27B, TBPL1, ACTN4, BANK1, GNB2, TAPBP, PDIA3, TAGLN2, COX17, LAMTOR1, SH3YL1, HLA-DRB5, PICALM, AOAH, JKAMP, SLC39A3, NR4A2, TRABD2A, TXNDC17, TGFB1, YIF1B, TXN, MICOS10, TCEAL9, AKR1A1, CHMP1B, BCL2A1, TBCB, UBAC2, IL10RA, DBI, SERF2, GIMAP7, CLEC2D, INKA1, RAB5C, CD3E, VMP1, SHFL, TSC22D1, PAK2, CNPY3, MT-CO2, CAT, FKBP11, GAS7, CLEC4A, LTA4H, TUBA4A, NFKBIA, DHRS4L2, RPL30, RPL14, ARHGAP15, RPL17, TREM1, RNASET2, ENSA, LCP1, PTGDR, GPR65, RAB11FIP1, TAX1BP3, H2AC8, SPARC, CD68, RPL13, BTG1, LYPLAL1, NUMB, ALDH2, ZYX, HBG2, VIM, DNAJB6, PF4, BCL11B, CPVL, CD2, RPS25, RTN3, CREB5, SAMSN1, PIN1, LUC7L2, ARF1, PTCRA, TCF7L2, UBE2J1, HLA-B, NOP10, NEDD8, PPM1A, COX8A, PSMB1, CD79A, PILRB, DPYSL2, NRDC, CCL3, BUD31, RPLP0, HNRNPU, RAB4A, TIMM8B, REL, DOCK2, CDK2AP2, RPS28, PAXX, CFLAR, GCA, SMCO4, FCGR1A, EMC3, INPP5D, ESAM, CD69, CELF1, SUB1, NDUFB2, PRKAR1B, CUX1, BST2, CCDC107, SARAF, GZMA, RPS6, EIF5A, CDKN1A, PGD, CYTH2, KLRC1, LAMTOR4, HNRNPD, PTPN7, CD40, RAB37, MAX, CYBA, P2RX5, SLC25A3, TRAPPC1, HMGB1, ATP6V1F, SOD2, LTBP1, LCN2, COTL1, CLEC12A, CCDC88A, NSMCE1, VAMP8, TMED2, LILRA2, LILRB1, ICAM2, SH3GLB1, TUBA1B, LCK, CYB5R3, IDS, LGALS3, ADGRE2, IL17RA, UTRN, KLRD1, LEPROTL1, RNF149, IL10RB, CCNG1, CERS2, TCOF1, ANO6, ASAH1, RPS23, VPS28, LMAN2, ACAP1, RAB31, ANAPC16, NDUFB5, TMEM205, TNFSF13B, HERPUD1, ARHGAP30, PSMB10, RPL38, CFL1, LDLRAP1, DAZAP2, CLEC2B, TCF25, XPNPEP1, SKAP1, PKM, RPL12, PDIA6, PPP2R5C, SATB1, YWHAH, SOD1, KLRB1, FCGRT, CLIC1, ECH1, HLA-DRB1, LILRA5, CCL5, HMGB2, FKBP1A, CHCHD2, IFI6, AQP3, SPN, ARHGAP18, SPNS1, NELL2, RPS12, MSN, IRS2, PLAUR, CDA, SRP14, ADPGK, SYNGR2, GLUL, GFI1B, BTN3A2, NCKAP1L, PPDPF, CIAO2A, RCAN3, GPBAR1, MTDH, BNIP2, RHOC, PCMT1, TUBA1C, SELENOW, TSC22D3, CAVIN2, EIF4A1, TYROBP, TLK1, TSPAN13, H2AZ1, TIMP1, UBB, PSMB8, CAST, DBNL, C6orf62, ZBED11, SEC14L1, RGS19, ARID5B, MT-CYB, TMSB4X, TRAT1, FGR, RPL36A, TPM4, LGALS9, LDHA, GYPC, MS4A6A, STOM, ABCC3, DPYD, DMTN, H4C3, KCNK6, PSMA5, LAT2, NDUFA11, HLA-F, RPL36, MGAT4A, STMP1, C12orf76, RPS24, IFRD1, RPL23A, RUFY1, ANXA7, RPS5, CTSB, PPA1, TMEM219, BIN2, CAPN1, SPCS2, PPT1, ITGAM, SMIM3, FOSL2, SNX10, CALD1, WDR74, B2M, RPS2, SRGN, CYTH4, BEX4, CCDC69, PABPC1, ZFAND5, SWAP70, JUND, ILK, LRRK2, C19orf38, CD320, WDR83OS, ARPC1B, PIP4P2, CSTA, LILRB2, OSTF1, CYRIA, JCHAIN, PECAM1, CD5, CYCS, MAL, OXNAD1, SCPEP1, FCN1, PTPRJ, ID2, FBL, ISG15, LIPA, PIP4K2A, MT-ND3, FLNA, RPS10, ARHGDIB, CLTA, ARPC2, ATP5MK, ATP6V1E1, NFE2, ARPC5L, MT2A, ARF3, CD3D, MAP3K8, ITM2B, ARHGDIA, FCMR, RPL10, PLEK, ADA2, HBB, MYO1F, PPP1CA, PPBP, RASGRP2, PRDM2, LYN, TUBB1, ENY2, EIF5, SLC7A7, PLBD1, LDHB, RALB, THRAP3, EFHD2, TRIM38, XBP1, PAK1, MPIG6B, NDUFC2, FRMD4B, ANXA6, TBC1D15, ATP6V0B, MT-ND1, SP110, GSN, GDI2, CTSH, S100A11, HSP90AB1, NUCB2, NRGN, ZNF106, SPG21, RPS6KA1, RHOB, ALOX12, STRAP, RPL5, TMEM91, OST4, EIF4E2, AP2S1, RPL7, IL4R, ATF7IP2, CHMP4A, ARPC5, ARMCX3, NKG7, GPX1, KLRG1, TGOLN2, TNFSF10, SELL, NAA38, RBM8A, PRR13, LGALS2, CCND3, RPS11, AKNA, SWI5, AKAP13, FGL2, CORO1B, ALOX5, CNST, RABGAP1L, MZT2A, EIF4A2, SMOX, VMA21, RPS29, HLA-E, NOP53, CEBPD, ATF4, ACTN1, CDC42, SLC50A1, PUF60, SYNE2, GZMB, RPS13, NUTF2, CALR, HSH2D, LEF1, GNAI2, SH3BP2, TAF1D, SERPINA1, TCEA1, PSMD8, DDAH2, FLOT1, RUNX3, IVNS1ABP, PPP1R14A, PTTG1IP, RPL34, VCAN, GNAI3, CD36, MRPS6, DNAJC8, TREML1, NDUFS8, CD83, LGALS1, ATP5MC2, KLF6, YWHAE, RPL3, ZFP36L2, SCP2, PPIA, PDLIM1, MFSD1, TKT, BAX, SEC61G, CTSS, CAP1, VPS35, TMEM40, SEC62, SUPT4H1, MT-ND4L, RIT1, DSTN, FLT3LG, RPL19, THBS1, ARL6IP5, RPL35A, TCL1A, PRF1, HDGF, IFI27L2, SLC40A1, GLIPR2, RPS20, RPL29, RORA, BRI3, KCTD12, BCL11A, TNIK, UBE2L6, PGAM1, AP1S2, TPM3, H3-3B, RPL27, GABARAPL2, MT-ATP6, SLC38A1, IRAK3, TMEM14C, RIOK3, YWHAZ, LYST, H2AC6, QPCT, PSTPIP2, ENKUR, S100A6, MAGED2, LGALS12, YBX3, CDC42EP3, GPX4, ELOVL5, MBP, RAB13, GUK1, PDE4B, CCNL1, APP, SLC11A1, PYCARD, MPP1, MACROH2A1, EIF3E, TALDO1, LILRA1, LAMTOR5, TMEM140, IRF1, ACTR3, PTPN4, ARL4C, CALM1, TPD52, MYL6, RGS18, SVIP, MEPCE, SYMPK, ACAP2, SAT2, CPNE1, COMT, PGRMC1, MBD2, C1orf162, STX7, GADD45A, PARP1, KLF2, NAMPT, NCF2, GNAQ, WBP2, SFPQ, CALM3, SNAP23, CYP1B1, CCPG1, C5AR1, CORO1C, TPST2, BST1, RNF167, ATP5ME, EVI2B, HCST, SUN2, GUCY1B1, AKAP19, NDUFB1, ARHGAP6, HSPB1, ANXA1, PTPN12, SLC31A2, CAPN12, MTPN, EEF1B2, HDDC2, BLVRA, PTPN2, CTSD, LMNA, CIRBP, MEF2C, OTUD1, CALM2, WASF2, RPA2, ZCCHC7, AIG1, HLA-DOB, EIF3M, MBD4, PYHIN1, CLEC1B, SH3BGRL2, IL32, STK17B, CD27, GAS2L1, RPS9, SELPLG, AQP10, DDIT4, RPL4, ATP6V0D1, BBLN, SH2D1A, MIDN, NAAA, TMEM123, AHCTF1, NOTCH2, PCNP, HBA1, CAMK4, NDUFAF3, GNG5, AFF3, IFNGR1, PTPRC, RBX1, CFP, ICAM3, ABTB1, CMC1, RPSA, CTSZ, PTPN6, PCBP2, DAB2, RXRA, ARPC3, CDIP1, FERMT3, APOBEC3G, DENND10, SAMHD1, MOB2, CD160, NUDT16, NAIP, AGPAT1, BSG, AKIRIN2, SLC25A5, LAPTM4A, LRRFIP1, NDUFA13, TUBA1A, RHOH, HSBP1, EVL, MSRB1, HMGN3, USP47, IFI30, GNB1, IER2, CD302, MS4A7, EMP3, HMGN1, LTB, HIGD2A, CKLF, FHIT, CAPN2, MT-CO3, ATG2A, TLE4, AHNAK, RTN4, CRYL1, CDC42SE1, ATP5MJ, LRRFIP2, RPL15, SH3BGRL, CYRIB, PFDN5, MYL9, MCUR1, MRPL14, G0S2, ITGB1, SPTSSB, MS4A1, SF3B2, LST1, PIK3AP1, EEF1A1, PILRA, UBE2E3, UBC, POLR3GL, RPS18, PRKAR1A, SMARCB1, PSMB6, OGFRL1, FUT8, ARPC4, CARD16, TMSB10, ATG3, DAPP1, OAZ1, RAB8A, SCN1B, HTATIP2, MAP3K7CL, PTP4A2, ABI3, MCL1, GNG11, CD226, GRN, BCL2L1, ELOB, BAZ2A, HLA-DQA2, RPL32, ACTR2, LYZ, HPSE, ISCA1, COX5A, VCF1, RAC2, CANX, RGS1, PNISR, ZNHIT1, UQCRH, IFNGR2, RPS26, EIF4G2, FNIP1, TMEM154, RPS27A, HIGD1A, PSMD4, MYC, METTL9, CGRRF1, RNH1, SDCBP, CD53, NOSIP, SMIM5, PLEKHO1, ATP6V0E1, KLRF1, RNF125, MMD, GNS, RPL11, STXBP2, CMTM6, CLEC4E, OPTN, EEF2, PACSIN2, EZR, TNFAIP2, PIK3R1, MINDY1, VPS29, PRDX1, LAP3, ADGRG1, ARMC8, NCOR2, RAB10, CTSA, RAB27A, NDFIP1, PCBP1, GNG2, IL2RB, KIF2A, NDUFA6, CSTB, STX11, RBM39, SIGIRR, MARCKS, EMD, SNN, TAF7, FCAR, GRAP2, CD7, TMBIM4, DDX21, S100A4, MCRIP1, RAP1B, LYAR, ARL6IP1, HLA-A, NCF1, FMNL1, POMP, RPS27L, FPR1, KLF4, PPP1R12A, MID1IP1, ZNF385A, MTHFD2L, CSF1R, CD79B, HK1, JAML, TIMM13, CRBN, IGSF6, FAU, NUP214, CXCL8, GLRX, RPS4X, DUSP6, MT-ND4, MPG, ACTG1, BZW1, PSMB9, C12orf75, BNIP3L, FUS, OAS1, EIF1B, LAMTOR2, CHD9, MRPL33, NDUFS6, CD99, CTR9, S100A9, POLR2L, IDI1, EML4, GMFG, CTSC, PPM1K, TXK, RAC1, SMIM14, CLDND1, PRAM1, RETN, ADGRE5, AIF1, CARS1, TIMP2, ARHGAP9, ITFG1, ACRBP, GABARAP, CTSW, RILPL2, HLA-C, CD22, HMOX1, UCP2, FCRL6, APOBEC3C, CX3CR1, MTFR1L, TMEM107, MAP3K2, SERINC5, PEBP1, VCL, H3C10, NBEAL1, CSF2RA, H3-3A, UQCRQ, JUN, GAPT, SFT2D1, HSPA5, FOSB, IFI16, PNRC1, ARF6, KLF10, CA2, MATK, HNMT, HLA-DMB, SEC61B, HLA-DPB1, CORO1A, SYTL3, ABRACL, MYL12B, PATL2, GSTO1, IL2RG, HINT1, FAM120A, BIRC3, FOS, MBNL1, RNPS1, IFITM2, CAPNS1, LEPROT, CD3G, HEXB, POLE4, PHACTR1, ARMCX6, CMPK1, JUNB, CTNNB1, VDAC3, TNFRSF13C, UQCR11, UBE2R2, BID, CRIP1, NCOA4, SLC43A2
Column: jitc-2020-002171supp001.xlsx-S4_cell_markers-Unnamed_8

Genes (5): CD3E, CD8A, CD8B, FOXP3, CD4
Column: jitc-2020-002171supp001.xlsx-S5_Predefined_cell_markers-Unnamed_3

Genes (5): CD4, CD3E, CCR7, CD28, SELL
Column: jitc-2020-002171supp001.xlsx-S5_Predefined_cell_markers-Unnamed_13; jitc-2020-002171supp001.xlsx-S5_Predefined_cell_markers-Unnamed_15

Genes (29): TRMT61B, ARID3B, AMZ2, MYCBP, EDEM3, SHKBP1, CD48, KPNA6, FOSB, RAB18, DHFR, PIGL, HLA-B, TIFA, IPO9, PPP2R2D, DDRGK1, IWS1, HENMT1, POR, CSTB, PGPEP1, ZNF593, PDK3, ECI2, CORO1A, EHD1, IL27RA, PRPF38A
Column: jitc-2020-002171supp001.xlsx-S8_All_sig_R_prevs_post-Table_S8_All_sig_R_prevs_post

Genes (13): KCNAB2, EMC4, S100B, PCNA, EIF4G2, NME6, RSBN1L, TOMM22, SREK1, MYSM1, GINS4, C12orf75, MOV10
Column: jitc-2020-002171supp001.xlsx-S8_All_sig_R_prevs_post-Unnamed_7

Genes (31): VBP1, PXK, PGS1, C1orf50, RAP1A, NIBAN1, METTL14, SLC25A1, GOLGA5, LPAR2, CALHM2, RGS3, SPEF2, PIGL, UBE2J2, TUBB4B, SELENON, SLC37A3, PARK7, POLR1H, TMEM80, CSNK1G3, MAP2K7, ABCF3, HNRNPAB, TOM1L2, PDCD6, L3MBTL2, NEDD1, B3GAT3, BCL11B
Column: jitc-2020-002171supp001.xlsx-S8_All_sig_R_prevs_post-Unnamed_14

Genes (23): CAMK1, GSDMD, MAP3K3, GRWD1, ASH2L, PTGES2, MRPL46, DHRS3, NCALD, SNRPD3, TARDBP, CWF19L2, MFNG, ZNF669, VAMP3, TPMT, MYO5A, EXOC7, ARFGAP3, BACH1, SEH1L, HLA-C, RCOR3
Column: jitc-2020-002171supp001.xlsx-S8_All_sig_R_prevs_post-Unnamed_21

Genes (24): ICA1, ULK1, PHAX, RIOK3, TIPARP, IFT52, SETD2, PILRB, IFITM1, USO1, FNDC3A, RNF4, BCL2L11, NOL10, RCHY1, TNNT1, TIPRL, TRIM52, TESPA1, VCP, MSRB1, JOSD1, EPSTI1, KLF3
Column: jitc-2020-002171supp001.xlsx-S8_All_sig_R_prevs_post-Unnamed_28

Genes (23): ATAD3C, ZNF302, NR2C2, IFI44, AKR7A2, SNRPA1, CASP8, IFI16, OTUD7B, IFNGR2, STK26, ARL1, C1orf174, CHCHD4, PIK3R1, INPPL1, TTYH3, TMEM109, RAB34, SLC30A7, AZIN1, IER3, RCHY1
Column: jitc-2020-002171supp001.xlsx-S9_All_sig_NR_pre_vs_post-Table_S9_All_sig_NR_prevs_post

Genes (26): SELENOM, SETDB2, MLH1, LAIR1, SYPL1, LAMTOR5, NABP2, HNRNPLL, RGL4, KCTD20, NDUFAF7, TENT4B, ING5, LCMT1, IL32, RAB4B, SRM, PDE12, PHF19, PGPEP1, SAP30BP, MAP7D3, TMEM175, NAA50, C14orf119, BMI1
Column: jitc-2020-002171supp001.xlsx-S9_All_sig_NR_pre_vs_post-Unnamed_7

Genes (15): GEMIN6, FANCG, SLC35B3, USP20, UBE2H, GCA, CEP295, USP32, RESF1, POR, SLBP, ZFYVE28, KCTD17, ALDH2, CCT8
Column: jitc-2020-002171supp001.xlsx-S9_All_sig_NR_pre_vs_post-Unnamed_14

Genes (44): FTL, LARS1, PTRH1, ECH1, CCNG1, TBC1D9B, STAMBPL1, VIPR1, HMGB1, EXOC7, TOMM5, SETD6, ORC4, NSMCE1, PGPEP1, EIF4H, TM7SF2, RPAP3, ATP5MF, IL1RAP, PEX39, FBXO32, MSRB1, SNRPC, CLASP2, PIEZO1, EWSR1, VPS13D, AGPAT2, MAP3K4, TRIT1, YY1, NF1, MESD, FAM13B, NR1D1, SPEF2, NCF4, HSPD1, RGS16, MTIF2, ACSF3, LYPLA2, ST3GAL5
Column: jitc-2020-002171supp001.xlsx-S9_All_sig_NR_pre_vs_post-Unnamed_21

Paper: PMC8108662
